Gene lists read by software from the paper's tables and supplementary files (Rummagene). Names were converted to human gene symbols, whatever the organism studied; row order is not kept.

Genes (56): ADAMTS20 ADGRL3 AFAP1L2 AK4 AKAP7 AKTIP ANO3 APOB AREG ARHGAP26 ARHGAP28 ARHGAP42 ATP12A CBLB CFL2 CREB5 CYP20A1 CYP2J2 DAB2 DIO2 DUSP6 FLT1 FMNL2 FOXO1 FOXP1 GABBR2 GALNT14 GALNT18 GATA2 GBE1 GOLIM4 GPC5 GRAP2 ID4 IFT27 KIAA1217 LPIN1 MGAT5 MTM1 MUC15 MYCN NEURL1B NHLRC1 OBSCN PPP1R1C PTPN13 RND3 RUNX2 SLC6A15 SMARCA1 SOCS2 ST8SIA4 TXNRD1 USP13 VIPR2 ZC4H2
Column: pnas.2310502121.sd03.xlsx-GATA_target_DEGs_in_PE-Common_GATA_Target_DEGs_Altered_in_PE

Genes (140): ABHD17B ACMSD AKT3 AMER1 AMOTL2 ARID2 ASTN2 ATG10 ATP12A ATP2B2 AXIN2 BNIP3 CAMK2D CASP3 CD109 CD200R1L CD99 CDC42SE2 CDH3 CDH6 CDKN1C CEBPB CEMIP2 CETN3 CHD9 CLINT1 CLMP CNTLN COL11A1 COL21A1 COL5A2 COX7B2 CPE CPNE8 CRLF3 CUL5 DDX31 DMD DNAJC1 DOCK9 E2F8 ECM2 EPHA6 EPHA7 ERGIC2 ERLEC1 FAM180A FOXI3 FRMPD2 GABRG3 GAPVD1 GNG12 GRB10 GRIA2 GRK4 HHAT HIVEP1 HP1BP3 IL15 IL1RAPL1 IMPG1 INPP4B KCNH5 KCNMB2 KCNN3 KCTD3 KIF5C KLF12 KLHL11 KMT5B LAMP1 LMNB1 LYPLAL1 MAB21L1 MAGEB2 MED13L MEX3C MRGPRX1 MUCL1 NEGR1 NFATC1 NKAIN2 NPTN NPTX2 NR2E3 NR2F2 NR6A1 NRCAM OGFRL1 OXR1 PACRGL PDS5A PHACTR4 PIK3C2G PLEKHA7 PLEKHM3 PRNP PUM2 PXYLP1 RAB3C RABEPK RAP2B RASA1 RAVER2 RGMB RGS7 RNF144A SCG2 SDCCAG8 SEMA5A SETD3 SHISA9 SLC38A9 SMARCAD1 SOX4 SPRED2 SPTSSB ST3GAL1 ST8SIA4 STIM2 STMN2 TBX3 TENT5D TEX13C TEX29 TMEM233 TMEM47 TPP2 TRIM36 TRMT9B TSLP UBR5 UNC5CL USH2A USP11 VRK2 ZBTB38 ZCCHC13 ZNF728 ZNF736
Column: pnas.2310502121.sd04.xlsx-Sheet1-140_GATA_Target_DEGS_which_are_also_identified_as_hTSC_growth_regulatory_genes_by_Dong_et_al_Nat_Commun_2022_Ref_66

Genes (38): ANXA3 ARID3B CEBPB CHD2 ERC1 ESRRG ETV4 FOXO6 GULP1 HSBP1 ITCH LARP1B LIN28B MAML3 MIS18BP1 MYCN NCOR2 PAWR PHF20 PREX1 PRNP RIPK2 RPS6KA5 RYBP SGK1 SKI SMAD7 SORBS2 SOX4 TAF4 TBX3 TFAP2A TRIB1 TRIM24 TSC22D2 UBE2K ZFAT ZNF703
Column: pnas.2310502121.sd04.xlsx-Sheet1-38_GATA_Target_DEGS_which_are_also_identified_as_STB-specific_transcription_factor_hub_by_Chen_et_al_Development_2022_Ref_67

Genes (14): CEBPB CEBPD ESRRG FOXI3 FOXO6 KLF5 KLF8 MBD2 MSX2 NR6A1 PHF20 SALL4 TEAD1 ZNF750
Column: pnas.2310502121.sd04.xlsx-Sheet1-14_Target_DEGS_which_are_also_identified_as_STB_promoting_transcription_factor_by_Shimizu_et_al_PNAS_2023_Ref_68

Paper: PMC10895349 (part 4 of 4)
